Paper: PMC4249893
Source: Rummagene, which extracts columns of genes from supplementary tables. Genes are given as human symbols even where the study used another organism, and not in the table's order.

Column: ijsc_07_108.pdf-1-Gene_name; ijsc_07_108.nxml--Gene_name
Caption: primers used in this study were designed using Primer3Plus and are listed in Supplemental **Table 1**  Information for Quantitative real-time PCR primer setsGAPDHIGF2H19SLC22A18KCNQ1OT1KCNQ1CDKN1CPHLDA2OSBPL5NDNSNRPNIPWMAGEL2UBE3AATP10ASGCEPEG10PPP1R9ADIO3RTL1
Genes (17): ATP10A CDKN1C DIO3 GAPDH IGF2 KCNQ1 MAGEL2 NDN OSBPL5 PEG10 PHLDA2 PPP1R9A RTL1 SGCE SLC67A1 SNRPN UBE3A
